Paper: PMC8743664
Source: Rummagene, which extracts columns of genes from supplementary tables. Genes are given as human symbols even where the study used another organism, and not in the table's order.

Column: JCMM-26-491-s002.xlsx-Supplementary_File_3-ID; JCMM-26-491-s002.xlsx-Supplementary_File_3-gene_name
Caption: S2, and 40 apoptosis‐related mRNAs were enriched in the apoptosis pathway (Figure 6C, File **S3**)  Supinfo S3  Click here for additional data file
Genes (40): CAPN2 CTSL ACTG1 TP53 ENDOG CTSB BIRC5 DFFA ATF4 PARP3 RAF1 JUN GADD45B BAK1 BIRC3 HRAS XIAP LMNA PMAIP1 ITPR3 CTSK CASP8 SPTAN1 FOS TUBA1B FADD TUBA1C NFKB1 NFKBIA TUBA4A CTSF ATM MAPK3 PIK3CA DDIT3 BIRC2 ITPR1 GADD45A HTRA2 CFLAR

Column: JCMM-26-491-s005.xlsx-Supplementary_File_2-ID; JCMM-26-491-s005.xlsx-Supplementary_File_2-gene_name
Caption: S1; 31 cell cycle–related mRNAs were significantly enriched in the cell cycle pathway (File **S2**)  Supinfo S2  Click here for additional data file
Genes (31): TP53 CCND3 E2F4 CREBBP MAD2L2 CDK6 CCNH ANAPC11 CDC25A E2F3 CCND1 CDKN2A SMAD3 RBX1 PKMYT1 PLK1 MAD2L1 GADD45A GADD45B GSK3B TFDP2 CDC20 ATM CCNB2 SMAD2 YWHAH RAD21 CDC26 RBL2 E2F5 CDK4
